Paper: PMC10829403
Gene lists read by software from the paper's tables and supplementary files (Rummagene). Names were converted to human gene symbols, whatever the organism studied; row order is not kept.

Column: 12943_2023_1923_MOESM11_ESM.xlsx-result-Supplementary_Table_3_CircCGNL1-RNA_pulldown_combined_with_mass_spectrum_analysis
Genes (1715): AARS1, AATF, ABCD3, ABCF1, ABCF2-H2BK1, ABCF3, ABRAXAS1, ABT1, ACACA, ACIN1, ACLY, ACP1, ACSL4, ACSL5, ACTA1, ACTB, ACTBL2, ACTL6A, ACTN4, ACTR1A, ACTR2, ACTR3, ACTR5, ACTR8, ADAR, ADD1, ADD3, ADNP, AFDN, AFF4, AFG2A, AFG2B, AFG3L2, AGAP1, AGAP3, AGK, AGO1, AGO2, AGTPBP1, AHCTF1, AHDC1, AHNAK, AIFM1, AIMP1, AIMP2, AKAP13, AKAP17A, AKR1C3, ALB, ALDH18A1, ALG1, ANAPC1, ANAPC4, ANAPC5, ANKHD1-EIF4EBP3, ANKRD11, ANKRD17, ANKZF1, ANXA1, ANXA2, ANXA5, AP1B1, AP1G1, AP1M2, AP2A1, AP2A2, AP2B1, AP2M1, AP3B1, AP3D1, AP3M1, AP3S1, APOBEC3B, APRT, AQR, ARCN1, ARF4, ARGLU1, ARHGAP11A, ARHGAP18, ARHGAP23, ARHGAP29, ARHGAP5, ARHGEF1, ARHGEF2, ARHGEF40, ARID1A, ARID1B, ARID2, ARL1, ARPC1A, ARPC2, ARPC3, ARPC4, ARPC5L, ARSJ, ARVCF, ASCC1, ASCC2, ASCC3, ASF1A, ASF1B, ASH2L, ASNS, ASPH, ASXL2, ATAD2, ATAD3B, ATAD5, ATIC, ATP1A1, ATP2A2, ATP5F1A, ATP5F1B, ATP5F1C, ATRX, AURKB, AZIN2, B3GALT6, BABAM2, BACC1, BAG2, BAG6, BAIAP2L1, BAP1, BARD1, BAZ1A, BAZ1B, BBX, BCAS2, BCCIP, BCL7B, BCL7C, BCR, BDH1, BIVM-ERCC5, BLM, BMP2K, BMS1, BOD1L1, BOP1, BRCA1, BRCC3, BRD1, BRD2, BRD3, BRD4, BRD7, BRD8, BRD9, BRIX1, BRMS1, BRMS1L, BRPF1, BTAF1, BTF3, BTF3L4, BUB3, BUD13, BUD23, BUD31, BYSL, C11orf98, C12orf43, C1QBP, C1orf35, C2CD5, C8orf33, CAAP1, CACTIN, CAD, CALM2, CAND1, CANX, CAPN1, CAPN2, CAPRIN1, CAPZA1, CAPZB, CAV1, CAV2, CAVIN1, CAVIN2, CBX2, CBX3, CBX4, CBX5, CBX6, CBX8, CCAR1, CCDC137, CCDC47, CCDC59, CCDC86, CCNK, CCNL1, CCT2, CCT3, CCT4, CCT6A, CCT7, CDC123, CDC16, CDC23, CDC25C, CDC27, CDC37, CDC40, CDC42, CDC42BPB, CDC42BPG, CDC45, CDC5L, CDC73, CDCA2, CDCA7L, CDCA8, CDK1, CDK10, CDK11B, CDK12, CDK13, CDK2, CDK5, CDK7, CDKN2AIP, CEBPZ, CENPC, CENPI, CENPU, CENPV, CEP78, CEPT1, CFAP20, CFL1, CHAF1A, CHAF1B, CHAMP1, CHD1, CHD1L, CHD2, CHD3, CHD4, CHD8, CHEK1, CHERP, CHLSN, CKAP2, CKAP4, CKB, CLIC1, CLIP2, CLK3, CLSPN, CLTC, CMAS, CMSS1, CNBP, CNOT9, CNP, COIL, COMT, COPA, COPB1, COPE, COPG1, CORO1C, CPNE7, CPSF1, CPSF2, CPSF3, CPSF4, CPSF6, CPSF7, CREB1, CRNKL1, CSDE1, CSE1L, CSNK1A1, CSNK1G1, CSNK1G3, CSNK2A1, CSNK2B, CTCF, CTNNBL1, CTNND1, CTPS1, CTR9, CWC22, CWC25, CWF19L2, CXXC1, CYFIP1, CYFIP2, CYP51A1, CYTH2, DAB2IP, DAP3, DAPK3, DARS1, DAXX, DBN1, DCAF7, DCUN1D5, DDB1, DDRGK1, DDX1, DDX10, DDX17, DDX18, DDX20, DDX21, DDX23, DDX24, DDX28, DDX31, DDX39B, DDX3X, DDX41, DDX46, DDX47, DDX49, DDX5, DDX50, DDX51, DDX52, DDX54, DDX55, DDX56, DDX60, DEK, DENND2D, DENR, DERL2, DGCR8, DGKE, DGKZ, DHCR24, DHCR7, DHX15, DHX16, DHX29, DHX30, DHX32, DHX33, DHX34, DHX35, DHX36, DHX37, DHX38, DHX40, DHX57, DHX8, DHX9, DIDO1, DIMT1, DKC1, DLG3, DLG5, DMAP1, DNAJA1, DNAJA2, DNAJA3, DNAJB11, DNAJB6, DNAJC10, DNAJC13, DNAJC14, DNAJC2, DNAJC21, DNAJC9, DNMT1, DNTTIP2, DOCK9, DPF2, DPM1, DPY30, DRC4, DRG1, DSP, DSTN, DVL1, DVL3, EBNA1BP2, EBP, ECT2, EDC4, EED, EEF1A1, EEF1B2, EEF1E1, EEF1G, EEF2, EEIG1, EFTUD2, EHD1, EHD2, EHD4, EHMT1, EHMT2, EIF1AX, EIF2A, EIF2AK2, EIF2B1, EIF2B2, EIF2B3, EIF2B4, EIF2B5, EIF2D, EIF2S1, EIF2S2, EIF2S3, EIF2S3B, EIF3A, EIF3B, EIF3CL, EIF3D, EIF3E, EIF3F, EIF3G, EIF3H, EIF3I, EIF3K, EIF3L, EIF3M, EIF4A1, EIF4A3, EIF4G2, EIF5, EIF5A, EIF5B, EIF6, ELAVL1, ELOA, EME1, EMSY, ENC1, ENO1, EP400, EPB41, EPB41L1, EPB41L2, EPB41L4B, EPB41L5, EPRS1, EPS8L2, EPS8L3, ERAL1, ERCC2, ERCC3, ERCC4, ERCC6, ERICH1, ESF1, ESYT1, ESYT2, ETFA, EXOC2, EXOC3, EXOC4, EXOSC10, EXOSC2, EXOSC3, EXOSC4, EXOSC5, EXOSC6, EXOSC7, EXOSC8, EXOSC9, EZH2, EZR, FAF2, FAM111A, FAM111B, FAM120A, FAM133A, FAM199X, FAM91A1, FANCD2, FANCI, FAR1, FARP1, FARP2, FASTKD5, FBL, FBXO28, FBXW4, FCHO2, FEN1, FERMT1, FHOD1, FIBP, FIGNL1, FIP1L1, FIZ1, FLAD1, FLG2, FLII, FLNA, FLOT1, FLOT2, FMNL3, FMR1, FNBP4, FRG1, FTSJ1, FTSJ3, FUBP3, FXR1, FXR2, G3BP2, G6PD, GAPDH, GAR1, GARS1, GART, GATAD1, GATAD2A, GATAD2B, GCN1, GDF15, GDI2, GEMIN4, GEMIN5, GEMIN7, GEMIN8, GFPT1, GGNBP2, GIGYF2, GLYR1, GNA12, GNAI2, GNAI3, GNL1, GNL2, GNL3, GNL3L, GOLGA2, GON4L, GPATCH1, GPATCH2, GPATCH4, GPATCH8, GPI, GRM1, GRSF1, GRWD1, GSN, GSTK1, GSTP1, GTF2E2, GTF2F1, GTF2H1, GTF2H2C, GTF2H3, GTF2H4, GTF2I, GTF3C1, GTF3C3, GTF3C4, GTF3C5, GTF3C6, GTPBP1, GTPBP10, GTPBP4, GTPBP6, GUF1, H1-0, H1-10, H1-2, H1-3, H1-4, H1-5, H2AC16, H2AX, H2AZ1, H2BC17, H2BC5, H3-7, H3C13, H4C8, HACD3, HADHB, HBS1L, HCFC1, HDAC1, HDAC2, HDGFL2, HDLBP, HEATR1, HEATR3, HELLS, HEXIM1, HIRA, HK1, HKDC1, HMG20A, HMGB1, HMGXB4, HNF1B, HNRNPA0, HNRNPA1, HNRNPA2B1, HNRNPA3, HNRNPC, HNRNPD, HNRNPF, HNRNPH1, HNRNPH2, HNRNPK, HNRNPM, HNRNPR, HNRNPU, HNRNPUL1, HNRNPUL2, HOXD9, HP1BP3, HS2ST1, HSD17B10, HSD17B12, HSDL2, HSP90AA1, HSP90AB1, HSP90B1, HSPA1A, HSPA2, HSPA5, HSPA6, HSPA8, HSPA9, HSPB1, HSPD1, HTATSF1, HYOU1, IARS1, IDH2, IFRD1, IGF2BP2, IGF2BP3, IGHMBP2, IK, ILF2, ILF3, ILK, IMP3, IMP4, INCENP, ING2, ING5, INO80, INO80C, INO80E, INPP5K, IPO11, IPO4, IPO5, IPO7, IPO9, IQGAP1, IQGAP3, IRS1, ISG20L2, ITGB4, ITM2C, IWS1, JAK1, JMJD1C, JMJD6, JPH1, JUP, KANSL3, KARS1, KAT5, KAT7, KDM1B, KDM2B, KDM5A, KEAP1, KHDRBS1, KIF18A, KIF20B, KIF21A, KIF22, KIF23, KIF2A, KIF2C, KIF4A, KIF5B, KIFC1, KLHDC4, KMT2A, KMT2E, KNOP1, KPNA1, KPNA2, KPNA3, KPNA4, KPNA7, KPNB1, KRI1, KRIT1, KRR1, KRT1, KRT10, KRT14, KRT16, KRT17, KRT18, KRT19, KRT2, KRT20, KRT5, KRT6B, KRT73, KRT77, KRT8, KRT80, KRT9, KTN1, LACTB, LAMA3, LAMB3, LARP1, LARP4, LARP4B, LARP7, LARS1, LAS1L, LBR, LDHA, LDHB, LENG8, LEO1, LGALS3BP, LGALS4, LIG3, LIMK2, LLGL1, LLGL2, LLPH, LMNA, LOC102724159, LPCAT1, LRPPRC, LRRC47, LRRC59, LRRFIP1, LRWD1, LSG1, LTN1, LTV1, LUC7L, LUC7L2, LUC7L3, LUZP1, LYAR, MACROH2A1, MAFF, MAGED2, MAGT1, MAIP1, MAP1S, MAP2K3, MAP4K4, MAP7D1, MARK2, MARS1, MATR3, MBD2, MBD3, MBD4, MCM2, MCM3, MCM4, MCM5, MCM7, MCRS1, MCTS1, MCU, MDH2, MEAF6, MECP2, MED1, MED12, MED13, MED14, MED17, MED18, MED19, MED20, MED21, MED22, MED27, MED28, MED30, MED4, MED6, MED7, MED8, MED9, MEPCE, METAP2, METTL13, MFAP1, MICU1, MICU2, MIDEAS, MKI67, MLEC, MLLT10, MLLT3, MLLT6, MOGS, MORF4L1, MOV10, MPHOSPH10, MPHOSPH6, MPP7, MPRIP, MRE11, MRGBP, MRPL1, MRPL10, MRPL11, MRPL15, MRPL16, MRPL17, MRPL21, MRPL22, MRPL23, MRPL24, MRPL28, MRPL37, MRPL38, MRPL39, MRPL4, MRPL44, MRPL45, MRPL46, MRPL47, MRPL9, MRPS10, MRPS11, MRPS15, MRPS17, MRPS18B, MRPS2, MRPS22, MRPS23, MRPS25, MRPS26, MRPS27, MRPS31, MRPS34, MRPS35, MRPS5, MRPS7, MRPS9, MRTO4, MSANTD3-TMEFF1, MSH2, MSH3, MSH6, MSI2, MSL1, MSN, MT-CO2, MTA1, MTA2, MTA3, MTCL1, MTDH, MTREX, MTSS2, MUS81, MVP, MYBBP1A, MYCBP2, MYEF2, MYH10, MYH11, MYH14, MYH9, MYL12B, MYL3, MYL6, MYL6B, MYO18A, MYO1C, MYO1D, MYO1E, MYO6, MYO9B, NAA10, NAA15, NAA16, NAA40, NACA, NAF1, NAMPT, NAP1L1, NAT10, NCALD, NCAPD2, NCAPD3, NCAPG, NCBP1, NCKAP1, NCS1, NDUFA10, NEMF, NF1, NF2, NFIC, NFKBIL1, NFRKB, NFXL1, NGDN, NHP2, NHS, NHSL3, NIBAN2, NIFK, NIP7, NIPBL, NIPSNAP1, NKRF, NMNAT1, NMT2, NOA1, NOB1, NOC2L, NOC3L, NOC4L, NOL10, NOL11, NOL12, NOL4L, NOL6, NOL7, NOL8, NOL9, NOLC1, NOM1, NONO, NOP14, NOP16, NOP2, NOP53, NOP56, NOP58, NOP9, NOPCHAP1, NOS1AP, NOSTRIN, NPEPPS, NPM1, NQO1, NRDE2, NSA2, NSD2, NSRP1, NSUN2, NSUN4, NSUN5, NTPCR, NUBP2, NUCLEOLIN, NUDT21, NUDT4, NUMA1, NUMB, NUP107, NUP133, NUP160, NUP188, NUP205, NUP62, NUP93, NUSAP1, NVL, NXF1, NXN, OAS2, OASL, ORC1, ORC2, ORC4, ORC5, OSBPL3, OSBPL8, OTUD6B, OXSR1, P4HB, PABPC1, PABPC4, PAF1, PAK1IP1, PARD3, PARL, PARN, PARP1, PARP9, PATZ1, PAXBP1, PBRM1, PBXIP1, PCBP1, PCBP2, PCF11, PCGF2, PCNA, PDCD11, PDCD4, PDHB, PDIA3, PDIA4, PDIA5, PDIA6, PDS5A, PDS5B, PELO, PELP1, PES1, PFKL, PFKM, PFKP, PFN1, PGAM4, PGAM5, PGK1, PHAX, PHB1, PHB2, PHC3, PHF10, PHF12, PHF2, PHF23, PHF3, PHF6, PHF8, PHGDH, PHLDA2, PHLDB2, PHRF1, PI4KA, PIGU, PIP4K2A, PIP4K2B, PIP4K2C, PKM, PKP3, PLCB3, PLCB4, PLCD3, PLCH1, PLEC, PLRG1, PNN, PNO1, PNPLA6, POLD3, POLDIP3, POLR1A, POLR1B, POLR1C, POLR1E, POLR1G, POLR2B, POLR2C, POLR2E, POLR2H, POLR3A, POLRMT, PON2, POP1, POP4, POTEI, PPA1, PPAN-P2RY11, PPFIA1, PPFIBP1, PPFIBP2, PPIA, PPIB, PPIE, PPIG, PPIL2, PPIL4, PPM1G, PPP1CA, PPP1CB, PPP1CC, PPP1R12A, PPP1R12C, PPP2CB, PPP2R1A, PPP2R2B, PPP2R5D, PPP6C, PQBP1, PRC1, PRDX1, PRDX2, PRDX6, PRKAR2A, PRKCI, PRKD3, PRKDC, PRKRA, PRMT1, PRMT5, PRORP, PRP4K, PRPF19, PRPF3, PRPF31, PRPF38A, PRPF38B, PRPF4, PRPF40A, PRPF40B, PRPF6, PRPF8, PRPS2, PRPSAP1, PRR11, PSIP1, PSMA2, PSMA4, PSMA5, PSMA7, PSMB2, PSMC1, PSMD11, PSMD12, PSMD14, PSMD2, PSMD3, PSMD4, PSMD6, PTBP1, PTCD3, PTDSS1, PTK2, PTPN6, PUF60, PUM3, PURA, PURB, PUS1, PWP1, PYGB, QARS1, RAB11FIP1, RAB11FIP5, RAB14, RAB1A, RAB35, RAB7A, RABL6, RACGAP1, RACK1, RAD21, RAD23B, RAD50, RAI14, RALBP1, RALGAPB, RALY, RAN, RANBP1, RANBP6, RAPGEF6, RARS1, RASA1, RASAL2, RBBP4, RBBP5, RBBP6, RBBP7, RBFA, RBM14, RBM15, RBM17, RBM19, RBM22, RBM23, RBM25, RBM26, RBM27, RBM28, RBM34, RBM39, RBM4, RBM42, RBM47, RBM6, RBM8A, RBMX2, RCC2, RCL1, RCN2, RECQL, REPS1, REPS2, REXO4, RFC1, RFC2, RFC3, RFC4, RFC5, RHOC, RIF1, RIOK1, RIOK2, RIOX2, RMP64, RNF2, RNH1, RNPS1, RPF1, RPF2, RPL10, RPL10A, RPL11, RPL12, RPL13, RPL13A, RPL14, RPL15, RPL17-C18orf32, RPL18, RPL18A, RPL19, RPL21, RPL22, RPL22L1, RPL23, RPL23A, RPL24, RPL26, RPL26L1, RPL27, RPL27A, RPL28, RPL29, RPL3, RPL30, RPL31, RPL32, RPL34, RPL35, RPL35A, RPL36, RPL36A-HNRNPH2, RPL37A, RPL38, RPL4, RPL5, RPL6, RPL7, RPL7A, RPL7L1, RPL8, RPL9, RPLP0, RPLP1, RPLP2, RPN1, RPN2, RPP25L, RPP30, RPP38, RPS10, RPS11, RPS12, RPS13, RPS14, RPS15, RPS15A, RPS16, RPS17, RPS18, RPS19BP1, RPS2, RPS20, RPS23, RPS24, RPS25, RPS26, RPS27, RPS27A, RPS27L, RPS3, RPS3A, RPS4X, RPS5, RPS6, RPS6KA4, RPS7, RPS8, RPS9, RPSA, RRBP1, RRM1, RRP1, RRP12, RRP15, RRP1B, RRP7A, RRP8, RRP9, RRS1, RSBN1, RSBN1L, RSL1D1, RSL24D1, RSRC1, RSRC2, RSU1, RTCB, RTF1, RTRAF, RUFY1, RUVBL1, RUVBL2, S100A11, S100A8, S100A9, SAAL1, SACK1D, SACK1H, SAMD9, SAP18, SAP30, SAP30BP, SAR1A, SARS1, SART1, SART3, SBNO1, SCAF1, SCAF11, SCAF8, SCRIB, SDAD1, SDCBP, SDF2, SDHA, SEC61A1, SEC63, SECISBP2, SECISBP2L, SENP3, SEPTIN7, SERBP1, SERPINB12, SET, SETX, SF1, SF3A1, SF3A2, SF3A3, SF3B1, SF3B2, SF3B3, SF3B4, SFPQ, SFSWAP, SGF29, SGPL1, SHPRH, SIN3A, SIN3B, SINHCAF, SKIC2, SKIC3, SKIC8, SKP1, SLC12A2, SLC1A5, SLC25A1, SLC25A10, SLC25A11, SLC25A12, SLC25A13, SLC25A19, SLC25A3, SLC25A40, SLC25A5, SLC25A6, SLC3A2, SLK, SLU7, SLX9, SMAD2, SMARCA1, SMARCA2, SMARCA4, SMARCA5, SMARCB1, SMARCC1, SMARCC2, SMARCD1, SMARCD2, SMARCE1, SMC1A, SMC2, SMC3, SMC4, SMN1, SMNDC1, SNAPC4, SND1, SNIP1, SNRNP200, SNRNP40, SNRNP70, SNRPA, SNRPA1, SNRPD3, SNRPE, SNRPN, SNU13, SNW1, SNX18, SON, SP110, SPATS2, SPATS2L, SPICE1, SPIRE1, SPOUT1, SPRYD3, SPTAN1, SRBD1, SRC, SREK1, SRGAP1, SRGAP2, SRP14, SRP68, SRP72, SRPK1, SRPK2, SRPRA, SRPRB, SRRM1, SRRM2, SRRT, SRSF1, SRSF10, SRSF11, SRSF2, SRSF3, SRSF4, SRSF5, SRSF6, SRSF7, SRSF9, SSB, SSR4, SSRP1, STAG2, STARD9, STAU1, STAU2, STEEP1, STK10, STK26, STK39, STOML2, STRAP, STT3A, STT3B, SUB1, SUGP2, SUN2, SUPT16H, SUPT3H, SURF2, SURF4, SURF6, SUZ12, SYNCRIP, SYT13, TAF1, TAF10, TAF1A, TAF1B, TAF1C, TAF1D, TAF2, TAF3, TAF4, TAF5, TAF6, TAF6L, TAF7, TAF8, TAF9B, TAGLN2, TAOK1, TAOK2, TAOK3, TARDBP, TARS3, TBC1D10B, TBL2, TBL3, TCERG1, TCF25, TCOF1, TCP1, TECR, TEFM, TELO2, TENT4B, TEX10, TFB1M, TFIP11, TFPI, TFRC, TGS1, THAP11, THOC1, THOC2, THOC3, THOC5, THOC6, THOC7, THRAP3, TIMM23, TIMM50, TJP1, TJP2, TK1, TKT, TMA16, TMCO1, TMEM33, TMOD3, TMPO, TNPO3, TOE1, TOMM34, TOP1, TOP2A, TOP2B, TOR4A, TP53, TPI1, TPM1, TPM2, TPM3, TPM4, TPX2, TRA2A, TRA2B, TRAP1, TRIM25, TRIM26, TRIM28, TRIM56, TRIOBP, TRIP12, TRIP13, TRIP4, TRMT10A, TRMT10C, TRMT2A, TSPYL1, TSPYL2, TSR1, TTC14, TTC3, TTF1, TUBA1A, TUBA1C, TUBA4A, TUBAL3, TUBB, TUBB2B, TUBB3, TUBB4A, TUBB4B, TUBB6, TUFM, TUT7, TXLNA, TXLNG, TXN, TYW3, U2AF1, U2AF1L4, U2AF2, U2SURP, UACA, UBA1, UBA5, UBAP2L, UBE2O, UBE3C, UBN1, UBTF, UFL1, UFM1, UGDH, UGT1A10, UGT1A6, UIMC1, UPF1, UPF2, UPF3B, UQCRC2, URB1, URB2, USP10, USP16, USP36, USP39, USP5, USP7, UTP11, UTP14A, UTP15, UTP18, UTP20, UTP23, UTP25, UTP3, UTP4, UTY, VANGL1, VARS1, VCP, VDAC2, VDAC3, VEZF1, VIL1, VIRMA, VPS72, VRK1, VRK2, WASF2, WASL, WBP11, WDR11, WDR12, WDR18, WDR3, WDR33, WDR46, WDR48, WDR55, WDR6, WDR75, WDR76, WDR77, WDR82, WDR83, WIZ, WTAP, WWP1, WWP2, XAB2, XPC, XPO1, XPO5, XPOT, XRCC5, XRCC6, XRN2, YARS1, YBX1, YBX3, YEATS4, YTHDC2, YWHAB, YWHAE, YWHAG, YWHAQ, YWHAZ, ZBTB11, ZBTB7A, ZC3H13, ZC3H15, ZC3H18, ZC3H4, ZC3HAV1, ZCCHC17, ZCCHC4, ZCRB1, ZFC3H1, ZFP91, ZFR, ZMAT5, ZMYND8, ZNF148, ZNF207, ZNF22, ZNF277, ZNF281, ZNF326, ZNF512, ZNF532, ZNF574, ZNF592, ZNF609, ZNF622, ZNF638, ZNF687, ZNG1F

Column: 12943_2023_1923_MOESM12_ESM.xlsx-Sheet1-DE-genes_analysis_based_on_TCGA_and_GTEx_data
Genes (122): ACAD11, ADIRF, ALB, AMY2A, AMY2B, ANKHD1, AOC1, AQP12A, AQP12B, AQP8, ARHGDIG, ARL6IP4, B3GNT3, BHLHA15, BRSK2, C11orf52, C19orf33, CBS, CCL18, CEACAM5, CEACAM6, CEL, CELA2A, CELA2B, CELA3A, CELA3B, CLDN18, CLPS, COL10A1, COL17A1, COL5A2, COMP, CPA1, CPA2, CPB1, CRABP2, CST1, CST2, CTRB1, CTRB2, CTRC, CTRL, CTSE, CUZD1, CXCL5, CYP2S1, EEF1G, EIF3C, EIF3CL, EPS8L3, GABRP, GCNT3, GJB2, GJB3, GLS2, GNMT, GOLGA8B, GP2, GPRC5A, GSTA2, HLA-DRB5, ID1, INHBA, ITIH4, KCNN4, KLK6, KRT16, KRT17, LAMB3, LAMC2, LOC102723407, LOC102724594, MISP, MMP1, MMP9, MSLN, MUC13, MUCL3, NOMO2, NPIPA1, NPIPA7, NPIPA9, NPIPB12, NPIPB4, NPIPB5, NUDT4, OVCA2, PDIA2, PLA2G1B, PLIN5, PNLIPRP1, PNLIPRP2, POLR2F, POSTN, PRSS1, PSCA, REG1B, REG3G, RGPD6, RPSA2, S100P, SERPINA3, SERPINB5, SERPINI2, SFN, SLX1A, SPSB3, SPX, SYCN, TCN1, TEN1, TFF1, TFF2, THBS2, TOMM6, TRAPPC5, TREX1, U2AF1, UPK3BL1, VSIG2, XBP1, ZNG1E
